Paper: PMC7674463
Source: Rummagene, which extracts columns of genes from supplementary tables. Genes are given as human symbols even where the study used another organism, and not in the table's order.

Column: 41420_2020_364_MOESM4_ESM.docx-0-Gene_Name
Caption: according to differential gene expression. Expression of 29 genes was upregulated >20.0-fold (Supplementary Table **S3**)  Upregulated genes in (DKO) cells
Genes (29): TMSB15A, GALNT14, PDLIM3, PTN, BEX2, ULBP1, HMX1, NCAM1, GATA6, PLAAT1, B3GAT1, MID1IP1, CADM1, EPB41L4A, SNCA, DPYSL5, SYNDIG1, LPL, LEF1, SAMD5, SATB1, KIF1A, FXYD6, TMEM108, STK26, JAM2, CD24, PLAG1, BMP7

Column: 41420_2020_364_MOESM5_ESM.docx-0-Table_S4_Downregulated_genes_in_DKO_cells
Caption: was upregulated >20.0-fold (Supplementary Table S3) and 76 genes were downregulated <0.05-fold (Supplementary Table **S4**)  Downregulated genes in DKO cells
Genes (71): THBS1, EFEMP1, RELB, IFIT2, PDE10A, MEGF6, ICAM1, MYL11, THBD, C3, PLEKHA4, PPP1R3C, LAMB3, TXNIP, ANOS1, FN1, SH3RF2, SLC15A3, CSRP1, MNMIP1, TMEM158, TGM2, RSAD2, CBLN2, GADD45G, ANXA8L1, SLIT2, PPP1R3B, ARHGAP45, PTGFR, CD14, ITGB3, LAMA4, CFI, MMP24, IGFBP7, IFIT3, CPNE8, CAVIN3, OASL, MYL7, GFOD1, ERRFI1, GGT5, FOXS1, OPLAH, SGK1, DSEL, ABCC3, TENM2, ZNF469, ANKRD54, TNC, POSTN, C4B, ABCA1, IFFO2, NPR3, CDCP1, ZNF730, SPTBN1, EPPK1, REC8, SYNPO2, DSP, VAMP8, ACTG2, CGAS, IFI44L, CD59, IFI27
